Gene lists read by software from the paper's tables and supplementary files (Rummagene). Names were converted to human gene symbols, whatever the organism studied; row order is not kept.

Genes (2467): CD2, RBM28, HNRNPA0, RPL13A, MEA1, AIP, RAN, NDUFB7, UBE2G1, BAZ2B, RABL6, NSRP1, ATMIN, NOM1, ATF7IP, COPB1, JAK3, PREX1, SPCS3, PPIL4, TPM3, MFAP1, RBM25, SPTLC2, YTHDC1, MTIF3, SCAF11, GNL3, SMARCD1, RRP7A, ZNF770, CCPG1, KIFAP3, IRF2BP2, DIS3, CCL4, TBC1D20, NCBP3, TRPM7, RCSD1, DNAJC15, COPS8, SLCO3A1, HNRNPM, KTN1, MRPS7, TPGS2, KIDINS220, KLHDC4, UQCC2, ENPP4, FAM120A, MUS81, UBE2R2, TNIK, PPP4R2, DBNL, MRPS16, DDX56, APBB1IP, SEC62, CCDC47, MRPL51, LTB, NAGK, IAH1, SLC75A1, FBXW11, CCNDBP1, RSRC2, CHD8, PWWP2A, CD47, SMARCA4, THUMPD1, MRPS14, NDUFB3, NBEAL2, TXN, DHX29, MARCHF9, SIN3A, IKZF1, ZCCHC17, PYHIN1, WHAMM, GK5, CMAS, CIAO1, CD247, NOL11, RNF166, ZNF146, MON2, COPS3, TMF1, RB1, SNAPC5, TUBGCP2, SMU1, HIBCH, ETFA, CBX1, EEF2, UBE3A, MYH9, DNAJC8, GIGYF2, AQR, YWHAB, NCOA4, RAP2A, RRP15, FBXW2, DYNC1LI1, CD52, PSD4, C6orf89, STYX, PLEKHF1, KRIT1, AKT1, SRP54, CHD9, UBE2N, ZNF148, XRRA1, REL, LTN1, RPP38, TRIM8, RALBP1, BMAL1, NDFIP1, RAB27A, PHAX, ACTR1A, TOP2B, CDK17, FNDC3B, LTV1, RNF125, THEMIS2, RPL36A, TRAPPC10, SBNO1, TAF1B, SMC4, RPS6KA3, TMEM179B, CCT7, RAB3GAP2, NKTR, MRPS28, VTA1, TDRD3, C1D, TRAPPC1, ZNF511, BCL2L1, RGS9, TARDBP, COX5A, CASP8, EIF4E, RMND5A, ATOX1, TMEM208, UPF3A, SECISBP2, LEO1, SYNCRIP, OTULIN, PCID2, UBE2B, FASLG, PLAC8, KRR1, BCL11B, SMC5, PSMC2, NDUFAB1, CASP1, ESF1, CTSC, ARPC5L, BST2, CDC5L, FOXJ3, DGKZ, NBR1, NCOA2, PPP1R10, TECR, VAV1, RC3H1, ATG5, STAT1, AK3, LMAN2, UCHL5, THOC2, ORMDL2, FOXN3, DYRK1A, SLC25A45, ACTR10, SAMM50, RNF216, TINF2, VDAC3, PJA2, GNB1, PPP1R35, HIPK1, ITGA4, PPP2R2B, PTGES3, CCDC82, ZNF106, LYZ, TXNL4A, ATM, RASAL3, HLA-DPB1, RPL31, CIB1, CYB561D2, SFSWAP, PRDX4, DHRS4L2, COX20, CHIC2, RIF1, ATP6V0E1, C1orf162, CHCHD7, CAPNS1, ANKLE2, LAP3, RRP1B, ZNF83, NUP54, SLC25A24, TMEM181, PDCD6, ANXA6, STX7, GNG2, RDX, LASP1, APOBEC3C, RRAS2, SP140, COA6, RPN1, CBX5, SH3BP5, DEF6, IER2, RGS2, VDAC1, UNC50, TMEM14C, ABI3, MFSD8, CAP1, RPA3, NAP1L4, ACTG1, CLNS1A, SSB, RBM5, BLOC1S4, RAB29, INPP4A, BSDC1, SYAP1, DPM3, PSMD13, GCC2, SMNDC1, DCAF13, EEA1, PTPRE, PCBD1, HNRNPH2, RSF1, NFKBIA, CCDC167, SEC22B, PRPF8, U2AF2, PPP1R8, MIA3, HLA-DQB1, MSH3, CDK13, SENP6, APMAP, TRMT13, FBXW7, POLR2B, R3HDM2, NARS1, MRPS26, TSPAN14, ZNF688, KLRC4, PSMB2, ARL6IP6, KRAS, CDK12, HMOX2, NEMF, CUL3, EIF2S2, RDH14, DENND4A, THOC1, MBTPS1, BLTP1, ACAT1, VPS13C, ITPR2, MAPRE2, ANAPC15, GTPBP4, CTR9, BATF, KPNA4, APEX1, ZMAT2, ARHGAP18, NOL7, HSBP1, FAM8A1, LPXN, GOLGA4, MLLT10, MBD4, S1PR4, PIGBOS1, WDR33, COX17, MRPL14, UBE2Z, CD226, GGPS1, MAP3K2, PARVG, SNX2, SUDS3, SYTL2, ANP32E, SEL1L, PPP2R5E, TMED5, GLIPR2, IL32, C1GALT1, TRIM33, RGCC, NMI, SERINC3, EHMT2, ATF4, BIRC6, PHF12, XPO6, PSMD6, WDR43, FAM219B, CXorf38, BOD1L1, ZFP14, CTNNBL1, JMJD1C, CCDC88C, NDUFS2, MRPL42, MPRIP, TMEM263, TMEM50A, COA5, NDUFB6, MRPS18C, NEDD9, HCST, PDAP1, RBM26, KDM3A, UBN1, MAPKAP1, USP10, NUB1, GIT2, TARS1, MBNL2, CD164, MT-ND2, FAS, ACTR3, CD81, SLA, CCDC28A, ADD1, TXNDC17, DCK, TM9SF2, THRAP3, PYM1, GLT8D1, CSK, NCOA3, DNAJA1, FTH1, TNFRSF1A, MPG, G3BP2, METTL23, DNAJA2, RUVBL1, CTDSPL2, ROCK1, KIF21A, MRPL36, PSMD11, IPO7, ATXN10, TRIM13, KATNBL1, TSPO, AATF, RIGI, ANKRD36B, NDUFA12, APOL2, KLHL24, DYNLL2, NCOA1, MRI1, TMEM203, PSTPIP1, VPS33A, MTRFR, RFC1, MPHOSPH8, TMBIM6, LRBA, S100A9, MRPS6, LAMTOR5, CCDC91, TXNDC9, MRPS9, MRPS33, RBPJ, CTSB, H4C3, IL10RA, LCOR, ELP6, GPBP1, GSDMD, STAG2, GON4L, GTF2H5, PIGP, SLA2, CAPZB, SPTAN1, OFD1, SMCHD1, SCOC, PRKACB, RSBN1, AP2B1, EEF1G, PCED1B, FBXO6, CENPC, MGST3, FDFT1, TRIM69, COA4, TXNDC12, PPIB, STK4, DNAJB1, CHD6, EIF2AK2, RPL34, KRTCAP2, TMEM170A, CLIP4, GATAD2B, TRIP12, NCALD, DTX3L, PHF3, FBXO9, RNF220, VPS36, MDM2, ANKRD49, PRPF18, TMEM256, NSL1, ENO1, ANKRD28, PPIE, CDK4, MAD2L2, PURA, LEPROT, ERAP1, PDCD6IP, SERINC1, ARFGAP3, STK26, TCHP, SLC39A10, SARNP, LILRB1, LYSMD2, BBIP1, POU2F2, TRIM44, ERLEC1, SETX, TRIM4, ARPC5, FERMT3, PARP4, TFAM, N4BP1, NRDE2, ESD, CDC123, VCL, DUSP11, DR1, CRLF3, SLC20A1, RALGAPA1, CDK6, MRPL47, RNF4, MRPL11, ATXN2, ARPC3, CISH, ANXA2, GLCCI1, DOCK8, FBXO11, HECTD1, CIRBP, ARFGEF1, CFAP97, HADHB, PCM1, NDUFB4, NIPA2, ADH5, RTN4, VBP1, DNAJC10, PLP2, ARPC2, DNAJC7, DAD1, ELP2, SERBP1, DDX50, CD320, RBM17, AP3D1, APOBEC3G, NDUFS1, PTK2B, SLC25A3, GABPB2, STX4, DDX17, TRAPPC6B, TBC1D22A, MRPL20, SLC35A3, PLEK, SYT11, VPS25, CUL1, TMPO, RPS17, TGFBR3, HSPE1, GADD45GIP1, CD8A, TIMP1, SYNE2, UBXN7, ERH, SNRPD3, EXOSC1, UBE2L3, PPIG, NCKAP1L, WAC, MED29, RALA, GSTK1, ANKRD11, TCERG1, S100A11, TSEN15, CLIP1, COPS4, WWP1, OGT, MRPS5, GIMAP7, EWSR1, GLG1, PTPRJ, PPP1R15A, USP34, MCM3, U2SURP, INO80, RAB1B, CRIPT, PFDN6, OXR1, CCNH, KATNA1, VCP, EBP, ANKIB1, CORO1B, CREBBP, PSMA2, PSMA3, TNPO1, STAG1, PEF1, GSTP1, PRRC2B, HYCC2, TP53RK, ATG2A, TMEM126B, MAP2K1, ST6GAL1, RER1, ANKRD17, MTF2, SEMA4D, CDC73, PDE3B, NHERF1, DDX21, YIPF4, HK1, CCDC90B, GNL2, IPCEF1, TAX1BP1, TIPRL, XIAP, CLTC, TWF2, TMEM120B, ACAP1, PCMTD1, UBQLN1, EZR, POLR2H, CHST11, FRYL, RPL26L1, TESC, CALCOCO2, PYCR2, SRP9, PPA2, MPV17, ITGA5, ZC3H7A, RBM42, SPCS1, ASF1A, MARCHF7, MCMBP, ZBTB38, ZNF506, ZNF207, MRPL18, RTF1, SRSF9, UBLCP1, EIF3E, PSMB9, SRSF1, ARAP2, C12orf75, APOL3, TALDO1, TOR1AIP2, RALGDS, HSP90B1, SUPT5H, SCFD1, CYTIP, NUP50, ARHGAP30, LAIR2, SNX5, GART, IFI27L2, POM121C, SKAP2, DESI1, SLC7A6OS, CDC42, NDUFAF3, CYP20A1, STK17B, CD8B, IFT25, RAB18, INPP4B, RBMS1, PCNT, RBM38, ITCH, PDHB, BRD10, HIPK3, ELK4, PRDX1, PRDM1, MTPN, RPP25L, HTATSF1, CDK5RAP2, TSNAX, DARS1, PRH1, FARSA, GADD45B, THUMPD3, MTCH2, TAF15, CLINT1, RASGRP2, SFXN1, SIT1, TRIM14, FIP1L1, VPS16, SPCS2, MCPH1, FGFBP2, PDHA1, FHIP2A, MOB4, KLF13, HSPA4, SNRPG, MEF2A, RAD23B, BLOC1S1, IARS1, KIAA0586, CEBPZ, MRPL57, COMMD3, NUCLEOLIN, PRF1, RPS26, TRAF3IP3, RRP36, NOP14, RAC1, EZH1, GOLGA8A, SLC4A7, LRIF1, USP8, LUC7L3, TLE4, ST8SIA4, PITPNB, PIK3C3, SNRNP35, MIS18BP1, DBI, NUDT5, SEC31A, PROK2, KMT2A, TOX4, ZC3H6, CCDC66, ZNG1A, EPB41, UBTF, ECHDC1, EID1, HUWE1, EIF2B5, WDR48, BDP1, MGAT2, RASGRP1, PPP1R18, ATRAID, SNX1, LAMTOR3, ASB8, ACADM, FXN, PSMD8, SBDS, TCEA1, ARHGAP1, GIMAP1, NIPBL, DCAF5, RAB5B, GLS, GSK3A, NDUFC1, ZFYVE28, SAMD3, CNTRL, MAGOHB, SEC13, LPIN1, LPAR6, AGTRAP, UBE2V2, CDC40, LARP1, AHSA1, PACS1, RAB8A, WAPL, VAV3, CBX3, IQGAP2, YWHAQ, AGTPBP1, EIF3J, ELMO1, FAM204A, EXOC3, C19orf12, PRPF19, ARID1B, MYO1G, LUC7L, SMIM15, NMRK1, ARL8B, POLR3GL, ADNP, DKC1, RIN3, COMMD1, USP16, SAP30, QKI, SERPINB1, SLC2A4RG, CDS2, SPG11, TRIM56, FLNA, HNRNPF, FXR1, CHD2, CCDC59, TSPAN2, DCTN1, UTRN, MSN, SP100, DCUN1D5, PNP, KLRB1, ILF3, PHPT1, RPS27L, SNX6, TNRC6C, CALM2, DDX1, COMMD2, NUDCD2, VEZT, DNAJC3, RABIF, PYCARD, SLC2A1, UBE2H, SAP30BP, PUS7L, CALM1, DDX24, MRPS23, CA5B, CFL1, MBNL1, ZNF143, GPR65, EIF4G1, KAT2B, KDM5A, ZBTB35, IWS1, YARS1, ACTR2, MVD, GOLM2, RASSF3, SMARCA5, ANKRD44, CAPRIN1, DFFA, SLC4A1AP, MPLKIP, OAS2, LPGAT1, ERAP2, TNFSF14, TAGAP, PHC3, TMBIM4, ZNF644, HIVEP3, ARGLU1, ZNF276, GTF2F2, DUSP1, TANK, DDX10, SMAP2, ARL2, SRFBP1, FMNL1, GBP2, SRPK1, DUSP2, BAX, URI1, SKAP1, COX8A, SMC1A, OASL, ORAI1, YAF2, BCAP29, PSME2, EMC7, SENP7, GPATCH11, PDIA3, ARL6IP5, B3GALT4, JUNB, RBM33, RPN2, ERGIC2, UVRAG, SART3, SUMO2, EMG1, HBP1, EIF2A, SLK, BFAR, NDE1, ABHD17A, IFRD1, PPM1B, SUZ12, THRA, BRD9, NUDT1, IMP3, POLR1H, UFL1, P2RY10, CD69, CMC1, ZNF224, ATXN1, POLE4, TIMM10, MAP7D1, CSNK1A1, MKLN1, MRPS22, REST, TSR3, CCNK, MALT1, RPS10, UTP6, PRDX5, MAP3K8, DNMT1, PRKCB, NCOA7, XCL2, CCT2, BNIP3, FAM13B, NDUFV3, NDUFA10, SOS1, HMGXB4, SUGT1, LLGL2, MOB1A, OSBPL9, STIM1, NFATC3, LCP2, FUBP1, MTSS1, TNFAIP8, PRDM2, CCAR1, GALNT1, CXCR4, DMTF1, PPWD1, IKBKB, VCF1, EFHD2, PPP2R2A, DNAJC19, DDX39B, PPCS, MED31, PARP14, ARPC1A, RARS2, PSMC6, VPS41, SCAMP1, SUGP2, GLYR1, NBN, SMC3, PF4, ZFAND6, FAR1, MSI2, CEP57, SIRAL2, CCDC186, GTF2I, MRPL21, CKLF, CAPN1, MDH1, DDAH2, SREK1IP1, CLPX, CFLAR, LYST, NRDC, DDX23, GNLY, SMIM12, FAM78A, PSMC1, TAOK3, CDC42EP3, ZNF791, GOLGA2, MED28, ATAD2B, PDZD11, PPP6R1, NHLRC3, S100A4, SMAP1, GBP3, SDF2L1, SDAD1, NDUFV2, OTUB1, SORL1, ZMYND11, CHURC1, PSMD2, CAND1, PRKDC, CASP8AP2, SUB1, LAMP2, PAK2, GSPT1, DYNC1H1, BORCS6, SH3KBP1, CWC27, METTL5, CDC42SE1, RPL21, CLEC2D, PA2G4, SLAIN2, LITAF, PHACTR4, KRABD5, EPM2AIP1, MACF1, ZFR, BIN1, TTC3, CD58, PTPRC, ANKRD13D, SMARCA2, HNRNPR, IFNAR1, TAP1, MRPL34, PPM1K, ZCRB1, SLFN12L, PPP2R2D, TSC22D3, ICE1, TMEM258, TMEM126A, BIRC3, OXSR1, PAXBP1, GEMIN7, ABRACL, TMEM14B, RAB9A, DCP2, PSMD12, SPTY2D1, LBH, SKA2, CLSTN1, NUMB, DHX8, RAC2, ZMPSTE24, PSIP1, MR1, CSNK2A1, ZEB2, GPKOW, ETS1, MYBL1, PIK3R5, NDUFA1, ARCN1, NUMA1, VEZF1, ARMCX3, RAPGEF1, RNF6, YIPF5, SMAD2, LRRFIP1, LNPEP, TMEM106B, EIF5B, RPS3A, VPS37A, EFR3A, LAIR1, ELK3, CD63, PPT1, RANBP2, GBP5, NPAT, HLA-DRB1, TRNT1, SNRNP40, RPL8, PTPN1, WDR1, ATXN3, ZFTRAF1, SNRPF, CCT6A, GPATCH8, MT-ND6, TAOK1, PPP1R12A, ANKRD36, NDUFS5, ACAT2, CREBRF, HSPD1, NTAN1, DDX60, B4GALT5, MOB3A, S100A6, SLBP, ZBTB44, ERP44, XBP1, CHMP2A, ARL16, ZFX, ATAD1, TRIM52, COPA, MPHOSPH9, SCML4, SH3GLB1, PSMD7, ANKRD12, ZBTB11, NUP107, SYNRG, GTF2A2, CRBN, BPTF, YPEL5, ASCL2, PBRM1, ZNF451, UBR5, SKIC8, RHEB, TSPAN32, TFG, ABCF1, PSMA7, IER5, ZFC3H1, CCDC12, NRBF2, PTBP3, TSLIG2, MAEA, TRMT112, ERICH1, NNT, BCAP31, CD7, RAD21, CDC27, TRPV2, GOSR1, NCK1, TOR1A, LCP1, ME2, CAST, PTGDR, MXD4, LY9, GLRX3, IGF2R, UBE2M, PTPN7, ESYT1, KAT6B, MRFAP1, ARF3, SPN, GZMK, RAF1, PUM2, TBCB, GNAI3, SYF2, FGL2, DYNLL1, UFSP2, RNF187, UBL5, BANF1, ARHGEF1, DTNBP1, TNRC6A, ARID4B, PRP4K, MORF4L2, FKBP2, ZNF638, CYB5B, MRPS35, CXCR3, NKAP, RPAP3, LIX1L, MRPL23, SON, FAM76B, DDX42, PPP6R3, ANKRD36C, UTP18, VPS35, UHMK1, TIMM8B, ARHGEF2, AGO3, CDKN2D, PPHLN1, GPRIN3, TDG, STMN1, KLF3, ATP6V1E1, MRPL50, TM9SF3, PIM1, RIOK3, DNASE2, NIFK, EHMT1, HLA-F, RC3H2, DLG1, FRG1, PBDC1, ATG3, TSG101, ZDHHC20, TRANK1, KHDRBS1, IQGAP1, SP3, POLR3K, H1-3, PHF6, BMS1, DPM2, CEP350, POLK, RPS20, GTPBP6, GAPVD1, PPP6R2, HIGD2A, FLI1, INO80D, SEC61B, MBD2, TGOLN2, HTATIP2, SNAP29, BTN3A1, THAP7, CWC22, IREB2, RSRC1, SDHAF2, GRB2, ZNF800, NDUFA13, CEP290, SUPT20H, ASCC3, CDV3, CYFIP2, ZFP36L1, HSPH1, SPAG9, H2AZ1, RGS19, LRCH3, ZNF91, IVD, RPAIN, RUNX1, XPC, CREM, GCLM, IKBKG, DNM1L, FNTA, SNAPIN, ANXA7, C14orf119, XPO1, RNASET2, PKN2, MRPS11, TMX4, GAB3, OLA1, APLP2, EXOC5, PTGER4, TNFSF12, PIGC, CNDP2, NFE2L2, SMARCC1, ANP32A, BBX, NUCKS1, COQ10B, LYRM2, PSENEN, RECQL, SETD2, ERO1B, NQO2, ATF6, GLUL, COMT, NOL8, MAGED2, THEM4, PNISR, SDHA, SEC11C, HLA-DQA2, S100A10, STK38, TERF2IP, TNFAIP3, GLIPR1, CSNK1G2, CARD19, IARS2, CLTA, SRPK2, RPLP2, AAK1, DNAJB14, EXOSC9, NIN, PCF11, GATAD2A, PSMB1, ID2, NAAA, MYL6, LIMA1, JUN, AIDA, MAT2A, GIMAP4, MGMT, PATL2, PTPRA, AP3B1, PCSK7, RAP1B, COMMD9, DOCK10, TTC1, SERPINB9, CDC14A, CEBPB, EVI2B, USP33, AKAP13, GPR174, ZNF33A, HDLBP, CWF19L2, CCSER2, IBTK, DOCK11, FSAF1, H2AZ2, EXOC4, TBC1D15, HSD17B11, KIAA0232, MYO9B, NUP210, C21orf91, PPID, SP140L, PARP9, ALG5, HEBP2, ARB2A, SLC16A7, MAZ, PSMB4, GABARAPL1, MRPL13, FDX1, RABEP1, RORA, CWC15, CSNK2A2, RGS10, FOSB, OPTN, ASXL2, CPSF2, CCDC112, TSLIG1, MYL12B, POFUT4, SP4, PTP4A1, M6PR, PRMT2, CTDSP1, EPRS1, RBM48, SH3BGRL3, RAB21, DPYD, ARL4C, CD151, TAPBPL, SNX20, MAP4, ZNF430, PRPF40A, IFNGR1, COA3, MANF, PSTPIP2, ARMC1, NLRC5, TRIM22, FKBP3, DENND2D, SRP68, CRCP, H1-2, EP400, PPP3CA, BAG5, PSMD4, ZNG1E, UCP2, ZBTB43, UTS2, SHOC2, IQSEC1, TGS1, PNN, RB1CC1, ZNF683, MRPL40, STOM, STAT5B, RSBN1L, JADE2, BRI3, EIF4A3, DYNC1LI2, TRAT1, SMARCC2, HNRNPU, RBMX2, ZCCHC10, TMX3, PSMD1, PRDX3, MED8, HOOK3, THAP5, GPATCH2L, LGALS8, TMED9, ITGB7, PPIP5K2, TLN1, RABAC1, SDHAF3, TXNL1, KPNA6, BTBD7, EIF3A, CBR1, MRPS34, MLX, FBXO32, PSMB3, FNBP1, MYCBP2, TGFBR2, TRIP4, SDHAF1, PNRC2, PLCL2, PRSS23, ZMYM2, SBK1, R3HDM1, CAB39, BCL9L, RINL, MPHOSPH6, SNRK, API5, FKBP5, CDC26, TOP1, PRRC2C, SP110, AK6, LPCAT4, VCPIP1, H3-3A, PHKB, PRR5L, PTRH1, KAT6A, KIN, TC2N, ARHGEF3, POGZ, ECH1, LSM14A, ARL8A, RGS3, CARS1, MTO1, MAN1A1, TMEM204, PDCL3, RPS6, CD3D, HARS1, FBXL3, PSMB5, ARRDC1, CTCF, LGALS3, MRPS31, HSPA9, CALHM2, TBK1, DYRK2, ZDHHC12, SMS, NDUFS6, ROMO1, CD5, DPP8, GBP4, YJU2B, GPATCH2, ECI2, CRTAP, RCBTB2, SLC5A3, PUM3, HERC1, TSEN34, CDCA4, GMFG, PHF11, SPATA13, ERCC1, MIER1, ZNF721, RAB6A, UPF2, HNRNPD, AAMP, ISG20, DGKA, ARHGEF6, ACBD5, WDR70, PAFAH1B1, RASA2, TXNRD1, MRPL19, BCL7C, DIAPH1, FLT3LG, FOS, STING1, ZC3H15, CCT8, GLRX, XRN2, RBM6, VTI1A, GSTO1, PTPN6, GFI1, IFNG, TAF10, ZDHHC24, ITPKB, C11orf58, YWHAH, VASP, CLPTM1L, USP47, NAA15, NDUFS4, MSL3, RNF213, SLC2A3, DHRS7, SF3B1, RNASEH2C, FUNDC2, H1-4, IL2RG, COG2, TM2D3, ATP11B, MAN1A2, SPEN, DEK, KIF5B, PTTG1IP, COPG1, UBE4A, GLO1, IMMT, ATP8B2, PSMD14, BCCIP, CARD16, HP1BP3, TNFSF10, DGKD, GNAS, PDGFD, HSD17B10, SEPHS2, SACM1L, YY1, KRCC1, TUBA1A, FH, NSD1, ADGRG1, HPS3, RPRD2, MECP2, STAT3, BCL2, SH2D3C, RNF44, SH2D1A, FOXN2, C1orf52, EML2, MAP4K4, PDCD7, STXBP3, PEPD, THOC3, CDKN1B, GBP1, WDR26, ARHGAP15, ESYT2, CD3G, CHD3, GRAP2, FBXL5, GNAI2, RPL4, NOLC1, CREB1, SLF1, ACAP2, SAMD9, CYLD, USP9X, CELF1, FGFR1OP2, LUZP1, EBNA1BP2, PCBP1, NFAT5, DHRS4, DEGS1, MALSU1, CWC25, VKORC1, TOPBP1, IRF2, USP14, CENPK, CMTM6, SMG6, HSPA1A, MAPK1, EIF2AK1, TUBB, RPL7, SPPL2A, TGFBR1, CNOT2, EEF1E1, RABGAP1L, ETNK1, PDS5A, MAGT1, RPL9, RBBP7, EP300, DDX46, TMEM33, SAMHD1, PIN4, MRPS18A, LONP2, APC, PCMT1, SRSF7, PPP4R3A, TTC14, SNX10, PABPN1, ZMYND8, PPP3CC, ILK, AOAH, KGD4, SUPT16H, FBXO3, SH2D2A, NFATC2, FAM111A, KMT2B, BROX, COMMD8, RNF20, RPRD1A, RNPC3, TMEM50B, PYROXD1, CCDC28B, CD96, ARID5A, REEP5, BAZ2A, PSMB7, PDCD10, XRCC6, CLK1, ETFB, MXRA7, MAN2A1, MDFIC, LSM6, TRIM38, ZNHIT1, PDS5B, CRNKL1, NFYB, SLU7, LZIC, CASP4, LGALS1, LARS1, MRFAP1L1, LPP, XRN1, MED13, WNK1, H2AX, LY6E, RAB22A, HNRNPH3, FMR1, NDUFB11, ACTN4, COX7A2L, PHYKPL, DHX9, USF3, RNF19A, USP7, SFPQ, PLEKHA1, CLEC2B, CCDC107, UBE2V1, RPL7L1, ARHGAP10, PPP2R3C, CREBZF, MICU1, TPR, CORO1A, FBXO21, NUDC, MAPK14, TOX, CLK4, RAB11FIP1, MGAT1, CD79B, MGA, HTT, SMG1, BLOC1S6, TMEM107, AGL, BID, UBE2A, USP3, ABCE1, HDDC3, C15orf40, DYNLT3, CNOT4, WDR11, PPP2R5A, ATG12, ARID1A, TNKS2, PDCD4, ALYREF, MYLIP, TRIP11, TADA3, DHX15, EPS15, PICALM, PTPN11, KDELR2, COMTD1, SUCLG2, GABARAPL2, CX3CR1, MAPK13, FAM89B, NPRL2, UBE2Q1, THOC7, CSTB, ACBD6, GPN1, CCL4L2, DERL1, ITK, SDF2, MPHOSPH10, PCNA, PMVK, PSMA5, RRAGA, METAP2, TRNAU1AP, CERS2, GALNT10, VPS29, BECN1, RNF34, JUND, CITED2, RSU1, SF3A1, ZKSCAN1, CD2AP, ARID4A, BCLAF1, FNBP4, PUM1, IFI16, SDCBP, INPP5D, ODC1, DIAPH2, LSM12, NAA38, NPEPPS, SECISBP2L, SRI, BUB3, MAF, NR3C1, HCLS1, ATRX, MED4, ZC3H18, SLC25A4, ITSN2, PHB1, TRAPPC4, SNW1, ACTR6, HECA, CHMP2B, ARMC8, HLA-DPA1, DHX38, ATP6V0D1, MRPL22, AHNAK, ANGEL2, EIF4E3, LSM8, GIPC1, ZZEF1, SART1, MRPL16, ZNF24, SDHC, PFDN1, KAT7, CHTOP, BOLA3, SPOP, PIBF1, KDM4C, PARP1, DDHD1, PTPN12, ISCA2, AKAP9, HDGF, IL7R, MYL12A, DYNC1I2, GMPS, OCIAD1, SSR3, MRPL27, ARHGAP26, YIPF3, GTF3C6, SMARCE1, RNF13, MBP, ESCO1, RBL2, GOLGB1, TMEM87A, ZBTB20, PLEKHG3, MICU2, SEC22C, CHMP5, EVL, PANK2, ZNF706, SMIM7, PSME4, FLII, DDIT4, NUP62, NLRC3, CCT3, XRCC5, EED, MACROH2A1, RNASEH2B, MAP2K2, SAR1B, SRPRA, RAP1GAP2, SLAMF6, EIF2B1, NT5DC1, ACIN1, SMC6, FAM117A, NIP7, RNF149, IFI35, PPP1R14B, TBL1XR1, CD46, JAGN1, USP15, DIP2A, HBS1L, RPL39, PARP15, SNRNP27, PABPC1, CD300A, ZFP36, STIM2, UBE2Q2, SRP72, ARLN, KLRF1, CUL5, SLC15A4, SAMD9L, HEXIM1, EIF2S1, MT-ATP6, AP2S1, PAG1, ZNHIT6, EIF1, ATP2B4, TYW3, CCT5, OSTC, SLAMF7, CNIH4, SYNE1, SDHB, GOPC, TTC17, ZRANB2, VAMP8, CPSF6, SETD5, IFITM2, BTN3A3, CDC37, POP5, USP48, HELZ, ITGB1, PSME1, PARK7, NUCB2, MRPL46, RNF5, PHF14, ARL14EP, N4BP2L2, JAKMIP2, PLEC, TBC1D5, BRK1, STK10, PRKCQ, PSMG2, NOP10, WDR82, UBR2, DCAF7, PPP4R3B, ZNF292, TOR1AIP1, KCMF1, RTCB, BNIP2, NDUFA8, CHD4, MRPL32, PWP1, ADGRE5, DRC2, UTP3, MSL1, TMEM223, LAGE3, PSMB6, TMCO1, NASP, TBX21, SPTBN1, TMEM141, COPB2, H2AC20, ZNF302, RNF168, CALCOCO1, ADSS2, ACAA2, LENG1, SERTAD3, SEC63, PDCD5, GRIPAP1, TEX264, JAK1, HNRNPA3, TES, IL27RA, DNAJC21, KMT5B, ARHGAP25, GTF2B, NUBP1, PHF21A, ATP2B1, ORMDL1, PHF20L1, MED11, TIMM10B, MAGOH, CUL2, IK, USO1, DNAJC1, APOL6, CELF2, ZNF217, SAFB, EMP3, VPS4B, RAB2A, MARK2, UBA6, MAD1L1, DIDO1, ATXN7L3B, EMC6, ITGB2, SRRM2, LMAN1, ANXA5, CD74, MORC3, RBM7, MON1B, YTHDC2, RPL17, ZYX, SRSF4, ITGAL, PTPN4, MFSD1, DICER1, TXNIP, CISD1, USP24, PIAS1, TXNDC15, ADD3, TMEM259, ILF2, GNG5, EFCAB14, ZC3H13, NDUFC2, YWHAE, RRBP1, NDRG1, CD84, RNF169, ST3GAL5, ARPC1B, CTDSP2, C11orf21, RBX1, TMEM123, IKZF3, PDIA6, KIF2A, AASDHPPT, MAT2B, CHD1, SLFN5, MTHFS, EIF2B2, PTPN22, SELPLG, TAF3, PRKAA1, RAB10, STK39, PKM, GPR183, PPP5C, UBL3, CLIC1, ATOSA, TM2D1, TLK1, RAB37, NCOR1, PSMC4, BTN3A2, NCOR2, OSBPL8, HELB, CEP78, ARL1, ETHE1, OGFR, ADAM10, CAPZA1, FAM107B, OSTF1, XPA, ANXA1, SLIRP, PLGRKT, NUFIP2, HERC4, COMMD4, CD53, PSMB8, HOPX, MYSM1, VMA22, IP6K1, PNPLA8, TMEM167A, CST3, FKBP11, APOBEC3H, STK24, CHORDC1, MCTP2, THEMIS, DAXX, UBE2I, NABP1, S1PR1, MRPL48, CUTA, CSGALNACT2, SNRPA1, USP1, EEF1A1, AGO2, ZBTB7A, GNPTAB, MLEC, DDX18, WAS, EIF4A1, SF3B3, FEZ2, FCRL6, EIF6, ACBD3, UBXN4, SCAPER, FCRL3, CPNE3, GIMAP6, EIF4E2, CCND2, SHPRH, GIMAP2, COX6A1, PMS1, CEP85L, CCM2, SCP2, USP28, DHX36, RAB14, ZNF652, DUSP23, SYTL3, RPAP2, TMX2, KLF2, NAPG, HNRNPA2B1, KLRG1, TMOD3, LLPH, TPP1, TAF12, SLF2, CISD3, UBR1, ITGAM, TSPAN31, TRA2B, PTTG1, TBC1D10C, SSBP4, H1-10, HSP90AB1, ANXA4, NFATC2IP, ASNSD1, YWHAZ, SFT2D2, SSBP3, SAFB2, LPIN2, SKIC3, MRPL3, SERTAD1, IL16, CHCHD1, HLA-DQA1, PTPN18, HNRNPAB, KANSL1, PSMC3, IRF1, F2R, G3BP1, TPM4, SCAMP2, SLTM, VMP1, SDHD, CYTH4, TMEM14A, PSMA4, MCTS1, ASXL1, PFKP, IRAK4, CIRSR, ADRB2, PCYT1A, PPM1G, RHOA, LBR, ELF1, TCEAL8, RPL12, RAB5A, VPS26A, KLF12, TACC1, PTCD3, MRPL10, ABI1, ARPP19, GZMA, BAZ1B, VPS13A, ASH1L, ZNF830, VAMP5, RAB8B, SIPA1, RAP2B, DECR1, IST1, APPL1, SNRNP200, EIF4G3, STIP1, DENND1B, NBPF19, CCNL2, STX12, MLLT6, ATP6V1D, KMT2C, MRPL15, PPIL2, SAMSN1, EMB, PRDX2, NUDT2, DDB2, SUPT6H, VIM, TPP2, TTC16, PSME3IP1, KIAA0040, HERC2, PPP1CA, ICE2, CHST12, RASA3, DOCK2, LINS1
Column: 41514_2024_185_MOESM5_ESM.xlsx-CD8_Tem-name

Genes (130): TPM3, CASP4, ACTG1, FLNA, LCP1, RPL31, FOS, SRRM2, PHF3, CELF2, SNX6, EEF1G, THEMIS, SYNE2, SYNRG, LUC7L3, ANP32A, GTF2I, JUNB, FOSB, TLN1, VPS13C, CLIC1, NUCLEOLIN, HLA-DPB1, C9orf78, PNISR, HLA-DRB1, RORA, RPS10, ETS1, MT-ND2, ATRX, H1-2, PRPF40A, ZFP36, GOLGA4, PCM1, RPL36A, ARPC2, MT-ATP6, CALM1, HBB, AKAP13, ANXA5, LYZ, JUND, ERAP2, EIF3E, SH3GLB1, TSC22D3, DDIT4, CFL1, MYL12A, S100A4, S100A6, VDAC3, GRB2, TSPO, BOD1L1, EFHD2, HOPX, KLRG1, MSN, RPL7, VIM, ZBTB38, ZRANB2, KLRB1, PTPRC, TAF15, NFKBIA, USP34, MACF1, S100A9, SRGN, CCL4, ITGA4, H1-4, CCND3, SIRPG, MYH9, PNN, GOLGB1, NCOA7, RPL39, BPTF, PLEK, RPL34, RPS17, AKAP9, LBH, TRAF3IP3, ANKRD44, TPR, NIN, GNAS, PRP4K, CNTRL, SYNE1, ARL6IP5, DDX17, CD2, HMGB1, RPL21, DIP2A, AHNAK, H2AC20, KLRF1, ATF4, HNRNPU, NIPBL, RPL17, NUCKS1, PABPC1, H1-3, GBP5, CHD4, LITAF, SET, HLA-DPA1, SENP6, ZFP36L2, EEF2, UTRN, GIMAP7, PRDM2, HBA2, ATF7IP, PRKDC
Column: 41514_2024_185_MOESM5_ESM.xlsx-MAIT-name

Paper: PMC11606963 (part 8 of 27)
